Gene lists read by software from the paper's tables and supplementary files (Rummagene). Names were converted to human gene symbols, whatever the organism studied; row order is not kept.

Genes (9): ALG8, CARS2, GNE, HMOX1, JAK3, KLB, PAX6, RAD9A, SLIT2
Column: MNFR-69-e70261-s005.xlsx-Testis-Genes

Paper: PMC12643195
